Paper: PMC6339163
Source: Rummagene, which extracts columns of genes from supplementary tables. Genes are given as human symbols even where the study used another organism, and not in the table's order.

Column: ijerph-16-00098.nxml--Gene
Caption: 17, collagen alpha-2(IV) chain, collagen alpha-1(IV) chain, and BPI fold-containing family B member 1 (**Table 3**)  Identified proteins from PM2.5-exposed lungCOQ6MPOCYBBPID1CYP2A5H2BECD36ADAM17COL4A2COL4A1BPIFB1FGF1MMP9COL4A4
Genes (13): ADAM17, BPIFB1, CD36, COL4A1, COL4A2, COL4A4, COQ6, CYBB, FGF1, H2BC21, MMP9, MPO, PID1
